Paper: PMC10138342
Gene lists read by software from the paper's tables and supplementary files (Rummagene). Names were converted to human gene symbols, whatever the organism studied; row order is not kept.

Column: ijms-24-06884.nxml--Gene_Symbol
Caption: significantly decreased in VIS adipose tissues after surgery, but not in SC adipose tissues (**Table 4**)  p-values of versican (VCN), syndecan 4 (SDC4), glypican 4 (GPC4), podocan (PODN), and osteoglycan (OGN) in subcutaneous (SC) and visceral (VIS) adipose tissues pre- and post-surgery in Human Cohort 2. mRNA expression is variance stabilizing transformation (VST) normalized. A Kruskal–Wallis one-way ANOVA was applied and for pairwise comparisons, Dunn’s test was used and corrected for multiple inferences using the Hommel methodVCANSDC4GPC4PODNOGNCOL1A1COL4A1CCL3MMP9MMP14
Genes (11): CCL2, CCL3, CCL3L1, CCL3L3, CCL4L1, CCL8, CX3CL1, CXCL12, CXCL2, CXCL8, IL1B

Column: ijms-24-06884.nxml--Unnamed_0
Genes (10): CCL3, COL1A1, COL4A1, GPC4, MMP14, MMP9, OGN, PODN, SDC4, VCAN
